Paper: PMC11330501
Source: Rummagene, which extracts columns of genes from supplementary tables. Genes are given as human symbols even where the study used another organism, and not in the table's order.

Column: 42003_2024_6708_MOESM2_ESM.pdf-0-Unnamed_2
Genes (8): RPS13 FAU RPS29 RPS25 HTR1E RPS27 RPS28 RPS26
